Paper: PMC4464783
Gene lists read by software from the paper's tables and supplementary files (Rummagene). Names were converted to human gene symbols, whatever the organism studied; row order is not kept.

Column: v1.xml-Table_10_2-Genes
Genes (7): CP HAMP HFE HJV SLC40A1 TF TMPRSS6
